Paper: PMC11524981
Gene lists read by software from the paper's tables and supplementary files (Rummagene). Names were converted to human gene symbols, whatever the organism studied; row order is not kept.

Column: mmc1.pdf-15-Unnamed_0; mmc3.pdf-90-Unnamed_0
Genes (47): ABL1, AKT1, ALK, APC, ATM, BRAF, CDH1, CDKN2A, CSF1R, CTNNB1, EGFR, ERBB2, ERBB4, EZH2, FBXW7, FGFR1, FGFR2, FGFR3, FLT3, GNA11, GNAQ, GNAS, HNF1A, HRAS, IDH1, IDH2, JAK2, JAK3, KIT, KRAS, MET, MLH1, MPL, NOTCH1, NPM1, NRAS, PDGFRA, PTEN, PTPN11, RB1, RET, SMAD4, SMARCB1, SMO, SRC, STK11, TP53
